Paper: PMC2997424
Source: Rummagene, which extracts columns of genes from supplementary tables. Genes are given as human symbols even where the study used another organism, and not in the table's order.

Column: main.nxml--Locus
Caption: **Table 1**  Mendelian Genes that Lead to Parkinsonism and Their Pathologyα-SynucleinLRRK2MAPTAtaxin3Ataxin2ParkinPINK1DJ-1ATP13A2PLA2G6SpatacsinGBASNCAHLA
Genes (9): ATXN3, LRRK2, MAPT, PLA2G6, PINK1, PRKN, PARK7, SPG11, ATP13A2

Column: main.nxml--Genes
Caption: **Table 1**  Mendelian Genes that Lead to Parkinsonism and Their Pathologyα-SynucleinLRRK2MAPTAtaxin3Ataxin2ParkinPINK1DJ-1ATP13A2PLA2G6SpatacsinGBASNCAHLA
Genes (8): ATP13A2, GBA1, PARK7, PLA2G6, PINK1, SNCA, LRRK2, MAPT
